Paper: PMC9550654
Source: Rummagene, which extracts columns of genes from supplementary tables. Genes are given as human symbols even where the study used another organism, and not in the table's order.

Column: main.nxml--Marker
Caption: SOX2, NANOG, c-KIT and Tra-1–60 and the mesenchymal stem cell markers CD90 and CD73 (**Table 1**)  hFM-MSC phenotypic characterizationPluripotent stem cell markersOCT4SSEA4SOX2NANOGTRA1-60C-KITMesenchymal stem cell markersCD90CD73CD105CD44Hematopoietic cell markersCD45CD14
Genes (8): CD14 PTPRC CD44 POU5F1 THY1 NT5E SOX2 NANOG
